Paper: PMC2779111
Source: Rummagene, which extracts columns of genes from supplementary tables. Genes are given as human symbols even where the study used another organism, and not in the table's order.

Column: v1.xml-Table-Genesymbol
Genes (5): ABCB1, CYP2C19, CYP2C9, SLCO1B1, VKORC1
